Paper: PMC13561201
Source: Rummagene, which extracts columns of genes from supplementary tables. Genes are given as human symbols even where the study used another organism, and not in the table's order.

Column: v1.xml-Table_1-Gene; v1.xml-Table_2-Gene
Genes (9): BRIP1, TP53, CDH1, CHEK2, BRCA1, BRCA2, PALB2, STK11, ATM
